Paper: PMC5126084
Gene lists read by software from the paper's tables and supplementary files (Rummagene). Names were converted to human gene symbols, whatever the organism studied; row order is not kept.

Column: fonc-06-00252.nxml--Antibody
Caption: differentiation revealed an overexpression of p53, the p53-associated protein MDM2 (not shown), c-MYC, and p**1**  Antibodies used for immunohistochemical analysis and staining protocolsMLH1PMS2MSH2MSH6panCKβ-hCGCDX2p53c-Mycp16MDM2
Genes (7): MSH6 MYC MDM2 MLH1 MSH2 CDX2 PMS2
